Paper: PMC6096082
Gene lists read by software from the paper's tables and supplementary files (Rummagene). Names were converted to human gene symbols, whatever the organism studied; row order is not kept.

Column: ol-16-03-3092.nxml--Gene
Caption: analysis of mRNA expression and OS rate in patients with BC. As presented in **Table III**  Association between mRNA expression of enriched genes and overall survival in patients with bladder cancerCCL5SLPIS100A9CXCL1TNFRSF1ACCL20MMP1NOD2IL1BCXCR2CD83
Genes (25): BCS1L CCL20 CCL5 CD83 CDC20 CXCL1 CXCR2 FGR GNA15 HSPA6 KLF8 MMP1 MMP9 NME3 NME5 NOD2 PIM1 RASL11B REN RPS6KA1 S100A9 SLPI SRMS TAP1 TNFRSF1A

Column: ol-16-03-3092.nxml--Gene_name
Genes (11): CCL20 CCL5 CD83 CXCL1 CXCR2 IL1B MMP1 NOD2 S100A9 SLPI TNFRSF1A
